Paper: PMC9600731
Source: Rummagene, which extracts columns of genes from supplementary tables. Genes are given as human symbols even where the study used another organism, and not in the table's order.

Column: mbio.01849-22-s0002.docx-0-Gene_Name
Genes (8): HMGB1 CYBA UGP2 AHNAK SLK SSRP1 ITGB1 JUP

Column: mbio.01849-22-s0001.docx-0-Gene_Name
Genes (7): OGFR SSRP1 AHNAK ITGB1 SLK JUP HMGB1
